Paper: PMC12480290
Source: Rummagene, which extracts columns of genes from supplementary tables. Genes are given as human symbols even where the study used another organism, and not in the table's order.

Column: 12672_2025_3606_MOESM1_ESM.docx-0-Gene
Genes (5): CCS, APOE, SERGEF, NFATC1, GAPDH
